Paper: PMC7983395
Gene lists read by software from the paper's tables and supplementary files (Rummagene). Names were converted to human gene symbols, whatever the organism studied; row order is not kept.

Column: 13287_2021_Article_2251.nxml--Target_antigen
Caption: Treatment with Robo1 BiCAR-NK could improve 1**2**  Robo1 BiCAR- NK92-mediated immunotherapy tested in phase I/II clinical trials in patients with relapsed and refractory pancreatic cancerCD19/CD22BCMACD19PSMAMesothelinROBO1NKG2D ligandsCD33CD22
Genes (6): CD19, CD22, CD33, FOLH1, ROBO1, TNFRSF17
